Paper: PMC12059444
Gene lists read by software from the paper's tables and supplementary files (Rummagene). Names were converted to human gene symbols, whatever the organism studied; row order is not kept.

Column: sj-xlsx-1-tae-10.1177_20420188251337988.xlsx-Table_S2-Table_S2_Association_of_the_Multi-omics_with_Type_1_diabetes_Mendelian_randomisation_analysis_results_discoversy; sj-xlsx-1-tae-10.1177_20420188251337988.xlsx-Table_S3-Table_S3_Association_of_the_Multi-omics_with_Type_1_diabetes_Multiple_sensitivity_analysis_results_discoversy
Genes (201): FAM3B, OXT, TNFSF11, PRCP, RTBDN, CCL22, CBLIF, ADA2, TNFRSF1B, GFRA3, IFNGR1, PPP3R1, FABP9, TXNRD1, F2R, STK11, EPO, ANXA11, TNFRSF19, MSTN, PROK1, TIMD4, CSF1, PRKRA, FOLR1, LRRC25, FAP, ICA1, ICAM2, AKR1B1, IL1R1, EGFR, TNFRSF14, DPP4, FGF2, GGT5, CD1C, CR2, SCLY, ERBB3, IL6, RASSF2, QPCT, RBP2, MANF, IGFBP2, COL4A1, LILRB4, PRSS27, SSC4D, THBD, CNST, TRAF2, KIR2DL3, NBN, CD83, TACC3, GYS1, CNDP1, FOLR2, FSTL3, MSR1, LAG3, CXCL8, FABP2, RARRES2, IL15, SUGT1, SETMAR, SOD2, TNFRSF21, OMD, ROBO1, RNASET2, CELA3A, FABP5, NECTIN2, GGT1, AMFR, REG3A, TGFBR2, HBEGF, FCRL2, RAB6A, ENO2, CCL13, DDR1, SIGLEC1, NCR1, EGLN1, PAMR1, LY6D, APOM, TMPRSS15, C2, TBC1D23, IL18BP, TXNDC15, PLA2G1B, ABHD14B, TBC1D17, PDGFA, PLA2G10, LDLR, CD302, FABP1, SPP1, GZMH, IGF2R, BANK1, COL1A1, CTSO, ROBO2, AMBP, NBL1, LCN2, CXADR, TIMP1, KLK1, SUMF2, CD27, TGFBI, RRM2B, CCL27, B4GAT1, IDUA, FMNL1, SPON1, DNAJB1, BTN2A1, PDCD1, LIFR, IL2RA, TNFRSF1A, PGLYRP1, CD74, DLL1, TNFRSF9, MGLL, LTA, BSG, HNRNPK, CLSTN2, CLEC6A, REG1A, CXCL9, TNFSF13B, CD163, PLA2G15, PKLR, TNFRSF8, CCN1, DSG4, PRSS2, ADAMTS15, BTN3A2, KEL, AGRP, NOTCH3, ADGRG2, CETN2, ERBB2, KYNU, GOLM2, LAMP2, SEMA7A, ZBTB16, APBB1IP, SMOC2, FCRL6, SEMA3F, CXCL17, ITGA5, NT5E, IL5RA, F11R, ATP5IF1, CTRC, PDGFC, DSG3, CD207, CPA1, LAT2, CPB1, TGM2, TNFRSF4, TARBP2, TYRO3, NFATC1, IDS, IL6ST, EPCAM, GZMA, F3, ICAM3, LAYN, NMNAT1, CCL11, CNPY4, CCL7, SEZ6L2

Column: sj-xlsx-1-tae-10.1177_20420188251337988.xlsx-Table_S6-Table_S6_Association_of_the_Type_1_diabetes_with_Multi-omics_Mendelian_randomisation_analysis_results
Genes (39): MSR1, TBC1D17, SIGLEC1, CSF1, FAP, SUGT1, SETMAR, CD207, B4GAT1, PPP3R1, MSTN, TIMD4, CD27, PLA2G1B, TNFSF13B, FMNL1, GOLM2, LCN2, SPON1, GZMH, CPA1, CCL11, REG3A, CCL27, TMPRSS15, OMD, AGRP, RARRES2, DLL1, EGFR, PDCD1, CTSO, BANK1, DDR1, TNFRSF21, EGLN1, KIR2DL3, NECTIN2, NBN
